Paper: PMC7481231
Gene lists read by software from the paper's tables and supplementary files (Rummagene). Names were converted to human gene symbols, whatever the organism studied; row order is not kept.

Column: 41598_2020_Article_71930.nxml--Gene
Caption: genes involved in lipid metabolism in MSC from SO (Table 3) and FO (Table **4**)  Relative abundance of genes involved in lipid metabolism in milk somatic cells from cows fed fish oil (FO) using the onset of the experiment (day 0; no fat supplementation) as the reference condition (FO vs. day 0 in FO, in each sampling time)ACACA4263FASD2INSIG1PPARGC1DGAT1LPIN1FABP3
Genes (6): FABP3, PPARGC1A, INSIG1, ACACA, LPIN1, DGAT1

Column: 41598_2020_71930_MOESM1_ESM.docx-0-Gene
Caption: In Supplementary Tables **S2**  Supplementary Information
Genes (23): FABP3, SREBF1, EIF3K, VLDLR, DGAT1, GAPDH, SCD, PPARGC1A, LPL, THRSP, FASN, FADS2, ACSL1, LPIN1, ACACA, UXT, ACSS2, SLC27A1, FABP4, SCAP, PLIN2, INSIG1, DGAT2

Column: 41598_2020_71930_MOESM1_ESM.docx-1-Gene; 41598_2020_71930_MOESM1_ESM.docx-2-Gene
Caption: In Supplementary Tables **S2**  Supplementary Information
Genes (19): THRSP, SREBF1, ACSL1, SLC27A1, LPIN1, FASN, DGAT1, FABP4, INSIG1, FADS2, VLDLR, FABP3, DGAT2, SCAP, PLIN2, LPL, SCD, ACACA, PPARGC1A
